Gene lists read by software from the paper's tables and supplementary files (Rummagene). Names were converted to human gene symbols, whatever the organism studied; row order is not kept.

Genes (1943): SPC24, MBIP, RSL24D1, SYCE1L, OPN1SW, LYZL2, FBLIM1, WNT16, NHLH2, NOXRED1, KIAA1328, OR2T6, ITGB4, OR5I1, GPX7, HTR4, CEACAM18, ZNF430, UBE2NL, KRTAP4-9, GSPT1, FAM170B, VOPP1, DEFB106A, POTEE, DLL3, TOMM5, ZAR1L, MYLK2, RNF207, OR5AK2, UTP6, OR2T4, FBXL19, SMG8, TRIM23, FCRL6, NRG1, KCTD14, SH3YL1, KLC4, ITGAD, CYP3A5, IFNA16, IPO7, TMPRSS11D, RPS11, PPP1R36, SMARCE1, COX8A, ABCA2, TAF13, IFITM1, OSBPL6, CCDC136, LNPEP, NDUFS6, SERF2, KRTAP5-6, FGFR4, ZNF443, CDC50B, VTCN1, HP, STEEP1, B4GALNT2, MYSM1, RAET1L, DBI, DCTN4, OR4C15, KRTAP10-1, LUC7L3, DHX40, EXOC7, LRPAP1, DSG3, UBAP2, BUB1B-PAK6, DPM1, RFPL2, JDP2, TUBA3C, PI3, ODF1, CDK7, RPL10A, RPL9, APOH, LILRA1, CLEC2D, RAB38, ARPC2, ZNF716, AP3S1, TSPAN2, FOXRED1, PIN4, GFPT2, OR8U8, ADH1A, DNAAF11, GLO1, PATE4, KRABD5, RAD52, GNG8, DPYSL4, EVPL, ATP6V1B1, SMPDL3B, UNC5D, OR5T3, SAT1, VWA5B2, OR2M4, NUDCD2, FKBP1B, PCDHA3, NDUFA3, OR5AR1, TAS2R5, NPVF, INKA2, BPIFB3, RNF212, ANKRD30BL, NBPF10, TGFA, TNFRSF6B, EXOSC5, TTC24, ERP29, NDUFAF2, SLIRP, F7, BEST2, SCOC, CFAP96, KRTAP6-3, ATP5F1E, CPNE8, OR4C45, OR56A4, ATP4A, CFAP61, OR13C8, INSL6, HABP2, C11orf21, NOL6, ZNF682, CAST, KRTAP4-8, SLFN12L, CACNG1, IL4, OR6S1, OR7E24, COQ7, OR4A5, KLRC2, CYB5R1, KCP, H3C11, YEATS4, H2BC13, FAM180B, TMEM208, ERCC3, FTCD, OR8H3, C6orf58, DARS1, CISD1, ZNF653, UBAP1, KRT17, CRYBA1, IFNA17, ZNF529, DBT, KRT39, CCDC152, ATF6, PES1, AICDA, SNX21, ZDHHC19, PCDHA13, OR1L6, PTGES, OR8H1, NTPCR, KRTAP4-5, C19orf33, LILRB5, LYRM7, OR10G4, CCDC8, OR8J1, CNGB3, POTEG, PARP9, CD6, IFNL1, ARFGEF3, CABP1, IFTAP, RPL11, CCDC66, ZNF589, COPS4, OR1E2, HJURP, KRTAP2-4, RPL13A, ALG1, HELB, AHSP, DEFB114, OR2S2, KRT81, CETN1, KRTAP3-2, IL3, RSBN1L, ABRAXAS1, NAA11, NDUFAF4, OR8I2, SHANK1, CDH15, SEC13, OR3A3, DEFB104A, NKAPL, ZNF687, R3HDML, ATXN3, FOXL2NB, VAV1, P2RX6, PPID, SPDYC, SMIM7, ZNF519, ADK, NKAIN2, INPP5B, KBTBD12, KCNH5, AGAP5, NKX3-1, DYRK4, CCL18, KRTAP9-4, UBA6, CLDN17, MEPE, MMP10, DRG1, WDR59, CCDC183, NDUFAF7, FABP2, PRSS36, ADAMTS20, NKX6-3, ADAM9, SF3B5, FCRLB, MYOG, OR6C1, ZNF419, GAB4, LMCD1, MED10, USP34, PCDHB11, COQ5, FOXN1, IL17A, MCM7, OR13D1, PIK3C3, C19orf53, KIF25, AKAIN1, ZNF766, ZNF700, OPA3, HMCN2, SPINT4, METTL18, OR5W2, TMEM161A, NCR1, SIM1, RAD18, OR5K3, HSD17B13, MSMB, XPO4, CCL14, LXN, TKTL1, UBE3A, PSMD6, STARD6, CCDC81, ARL6IP1, PYROXD1, PDCD10, PCDHGB6, MUCL1, MAML3, PLB1, NRAS, CELA2A, ASPDH, KRTAP1-3, SDHC, OR6C74, UFD1, COLGALT2, H1-5, MLLT3, CYB5A, POLR3F, AQP12A, DSG4, POLD1, FBH1, OR52K2, RAB41, KRTAP4-3, OR5H6, SIRPD, SP9, OR10R2, VPS13A, OR1B1, KRTAP5-3, H3C1, TXK, DCDC2, OR6K2, NOP53, CYP11B1, KIR2DL1, DCDC2B, BOLL, RGR, OR1D2, BPIFC, ST3GAL5, DNALI1, ASB5, ZC3H8, ABCD4, FGD5, MED8, GPR52, CHI3L2, NPPB, IL37, TPTE2, DEFB127, SLC35G5, PLA2G4E, CYB5D2, TATDN3, OR52N4, ULBP2, CCDC87, OR8K1, ZNF492, VNN1, H3C13, GEMIN5, JADE2, NGDN, SIGLEC8, C10orf90, BIN2, BUD23, VHLL, PCDHB8, PTCH2, RAB8B, KRTAP20-1, PCYOX1, CELA1, KRTAP19-7, SLC50A1, LRRC18, MILR1, SNAI1, CDC14C, RPUSD2, KRTAP19-4, KRTAP4-7, H4C2, SLC27A3, RLN3, TBCB, DEFA5, LAMTOR5, C12orf57, ZNF559-ZNF177, BNIP2, BCKDHA, KRT36, MATN4, CPS1, RPS27L, FAM86B1, MSGN1, CYP2B6, NLRP10, KRTAP10-4, ZNF493, NUTM2G, LHB, TUBAL3, IKZF5, HNF4A, DGAT2L6, OR5F1, LILRA2, KRTAP10-9, POLR2E, NT5DC1, INSC, HS6ST3, OR4D1, PRUNE2, C1QTNF9B, ABRA, ACVR2A, RPS8, UBE2V1, GUCA2B, RPS3A, MAPK15, ZP1, IDI1, ALG1L2, SFR1, TSPAN10, CSTA, RBM22, FANK1, NPC1L1, SHBG, PHACTR4, AADAC, RGPD3, LYPD2, GPRC5C, RPL10L, HIGD1A, ZC3H3, OR2T1, RXYLT1, OTOF, GPNMB, HNRNPCL4, TM4SF1, NR2F2, H3C3, OR2G2, ACRV1, CCL21, PSPN, KRTAP13-1, HHLA1, KRTAP5-10, STXBP4, OR10H3, NDUFAF5, KRTAP3-3, ITIH4, DNAJB4, PIGK, GDPD3, WDR5, KLRC3, SUN3, PSG7, UTRN, LAIR2, OR51A7, MIEF2, MS4A6E, C18orf21, SMAP2, OR1S1, OR13C5, CLSPN, OR2T34, CIMIP6, OR4C5, KRT6C, P2RY13, DEFB135, KIR2DS1, MED11, MUC12, C5, GZF1, ALG10B, HELLS, POSTN, DDX55, MMP20, PRSS22, ABCF3, HSD17B3, IFNE, DEFB132, SUN5, KRTAP4-4, ZSWIM2, H4C8, OR5P2, SPANXC, METAP2, CNNM2, CYLC2, CPSF2, TRIM71, DMAC2, RPE, PSG3, NMS, CEACAM20, IL18BP, DDX10, CRYZ, ACSL5, NFKB2, PLVAP, NPIPB11, OR10S1, MPPED2, PRDX5, SCGB3A2, ZNF506, F2RL1, DYNLT2, NUP107, OR6C4, LTN1, SLC4A11, TERF2IP, ABHD4, AMACR, TNFRSF17, AKR1C1, FEZF1, CDA, GK2, PMPCB, MRPL22, TRAK1, PGC, CD40, MAF, NDUFA2, VPREB1, DNAJA4, RPS3, RAB3C, FAM209A, MYRF, PANK4, ACOT11, GLI2, CD46, TMEM161B, OR13C3, KRTAP19-6, GRXCR2, BDNF, AGBL4, STYXL1, HIF1AN, CD33, CHRNA1, HNRNPR, OR3A2, BLOC1S2, OR2A7, ZNF724, PSMG2, ATXN7L3, ADAR, VSTM5, RNASE8, RAD51B, TAAR9, IFNA10, H1-2, OR5AU1, C22orf15, AOC2, SPMIP8, OAZ3, KARS1, SUSD2, OR1A1, TCF3, PSMF1, PTPRQ, COQ6, MYO1F, YWHAE, CAVIN4, PADI1, HAUS1, MYL1, RAD17, TLN2, OR1F1, PLEKHJ1, C1R, MTUS2, ARL1, GGNBP2, EP300, BCL2L13, RBP4, OR4A15, MYCT1, KIAA1586, EMG1, NUP43, GARIN5B, RTP1, PTGDS, H2BC18, SLC67A2, ATP5MC2, DHDH, RS1, COMT, OR51M1, OR5D16, C8orf89, EML2, RPL14, TMC3, MBOAT1, ACTL7B, PGBD3, MRPL54, SPDYE3, ACOT8, REM2, TEX10, OR51A2, SLC51A, MCM3AP, SLC7A2, POTEH, OR6C65, SCRN1, SIRT1, CCM2, TNFSF15, MAP4K4, DMBX1, SYNE3, HTR3E, FCER1G, KIRREL2, COMMD6, ZSCAN5B, RC3H1, PTCHD3, MOGAT2, TTC32, PCDHB7, OR51L1, PTPRE, DPF3, RPL37A, FKBP7, OR5K1, SGK1, SPATA31G1, IFITM10, CRCP, CFLAR, NXT2, TRIM77, DDX46, CDC40, CRBN, KRTAP1-4, ANXA13, GRB14, CACNG8, OR6F1, BBS1, IFITM3, SIAH3, COL24A1, GTPBP4, ARHGEF2, CYP4B1, ATP5IF1, DNAH5, CFAP53, TPI1, UGT2B10, PLEC, TVP23B, TAS2R41, RRM2B, C10orf62, FBF1, OLFM4, DEFB136, GAPDH, KHDC1L, XRCC2, SPA17, PKD1L2, POC5, CYP2A13, OXA1L, MRPS10, PATE3, SSNA1, ZNF439, GTPBP3, SUMO4, ZNF273, SEMA3B, ZNF394, DHRS4, NOTCH2, LYZL1, ZHX2, C16orf82, MARF1, C16orf90, TRIAP1, MBL2, BRF1, FSHR, EIF3A, RABAC1, TARS2, ARHGAP45, GBA2, NFYC, SPRED3, IMPDH2, UBE2W, H3-4, RETREG2, SNAI2, NLRP7, ZNF735, OR52N1, RXFP4, BCL2L15, PRAC1, NACA2, C4orf51, RLN1, KRTAP15-1, CYP3A7-CYP3A51P, KCNT1, H2AC16, TREML2, OXSM, CHMP3, ERICH6, DAPP1, OR4D6, MC3R, NANOS3, PSMB3, TIGAR, MRPL30, RPRD1A, LY86, MPC2, CER1, LILRA4, HAO1, ELMO3, BTN1A1, MLF1, OR10Q1, MUTYH, CNKSR1, WDR74, ABCC6, ACOT6, RFLNB, CFAP126, ITGAE, EXOG, GH1, ALX1, RFC3, INO80C, LYPD5, IFNL2, GGT6, RETSAT, NFIC, RAPGEF3, KRTAP4-2, KIF6, NQO1, RNASE12, SNAPC1, IQCC, MAP10, CYP2C19, CD52, IFIT1B, PROSER3, SPINK7, ANGPTL8, APOA1, PLXNA1, SLC38A6, GGA3, APOBEC1, ATP5F1A, ZNHIT3, OR13C9, DNAJC8, RGPD5, IGFL2, CEBPZ, B2M, KCNK18, KRTAP5-5, MASP1, TYW3, LIMD1, OTUD7B, ADAMTS3, CEP70, P2RY11, H4C16, PIK3R3, PSMB4, MRPS12, IDO2, IGFL1, DMPK, CENPI, FCGR2A, DEMA1, TJP2, PDCD1LG2, ARG1, KRTAP10-5, SPATA22, COL3A1, DNTTIP2, LCN6, OR2T2, CDRT15, GPN1, LIPI, IL12RB1, NUP205, DNASE2B, TAS2R7, PPIA, FOXD4L1, ACOT7, MMP8, KIR2DS4, ELP5, SLC35G4, NUP35, CRYAA, IL26, GATC, KIR2DL3, RPL10, SERPINB7, OR6C76, OOSP2, OR11H6, EXPH5, VN1R5, TGM7, SLC30A6, RAD51AP2, OR6K6, DAO, PRKRA, PTK6, HPD, CACNA1I, MFAP4, ARMC12, PRSS1, RETN, NGFR, SLAMF8, EIF3K, ERCC6L, OVCH1, ATF7IP, SLC25A32, TPP1, SERPINB10, RGS2, GTPBP10, GAS2L2, PURG, SULT6B1, LRTM1, MT1F, PTX4, NR1I2, CORO6, FPGS, MMP12, PLA2G2F, RHO, PCARE, PCED1A, GATD3, CCT6B, PMEL, TPSD1, ING3, MCM9, CD177, TMPRSS11F, CHAC2, PADI6, CRNKL1, UFL1, TSTD1, MMGT1, ARL6IP5, EPS15, ZNF776, BAGE, C6orf52, GORASP1, PROM2, MT1B, NDUFB1, GLB1L, OR51F1, UMPS, FFAR2, DRC11, SON, CFH, CHIA, CST9, MUC19, NAV3, PET100, H3C10, OR2AE1, EXOSC7, KRT37, DEFB110, ASTL, OR6T1, ID1, SWAP70, BAGE4, OR5M1, CD86, TLE3, OR5H15, ASB17, CHRNE, ZNF626, RAB36, LRRC52, CFD, VPS50, STK11IP, SF3B2, SPNS3, H2AC4, CENPM, C5orf46, MED31, RBM24, OR2T33, DDX20, TAS2R4, NEMP1, ETFRF1, KIR3DL1, MOB1B, BTD, ZNF107, BTBD17, ZNF253, H2AC11, SHH, RAB3GAP1, CAV1, RPS15, ISG15, SREK1IP1, ZFYVE27, OR5H14, KRT12, SPACA3, CAPN9, DAOA, RNASE10, CCNH, TRPM3, CCT5, NCR2, FAM53C, C10orf120, TMEM273, MEP1A, HIKESHI, ZNF99, CEP89, SEMG1, HNF4G, BBS4, KRTAP19-2, TSTD3P, PIP4K2C, KLHL7, SPTB, INHA, FGF13, CFAP184, H2BC1, PSG9, ZNF727, MYBBP1A, OR2B11, CADM3, ATP13A5, OR10AD1, C1orf226, TAS2R30, MRPL2, STKLD1, KRTAP12-2, H2AC14, OR51B2, MADCAM1, KRTAP9-2, SRGN, OR4C13, CWF19L1, NAA40, RAB6D, ESYT1, NOP16, POTEJ, DDX4, ERV3-1, LOC728392, GOLGA6L2, OPN5, IFNA1, GLA, MKLN1, SDC4, ANKRD23, GNE, PON3, POLG2, FAM86B2, CD300LD, AIMP1, GSTCD, DEFB112, OR52H1, RGS3, FOXS1, CAPZA2, TPH2, USP17L7, CWF19L2, APH1B, ASIC5, MIGA2, RDM1, OR14A16, MALSU1, INTS4, ALOX5AP, MGMT, MST1, SMC3, OR13C2, RABGGTB, CCDC27, FDX2, SMG5, ALOX5, ITIH6, COL18A1, CIB3, VIRMA, USP17L17, KCNN3, SPINK4, STX4, NIFK, SPINT3, ITGA10, HNRNPCL3, SLC2A11, TAS2R31, DNAAF3, OR2A5, PLEKHN1, AKR1C3, MAGOHB, OR2T8, ECH1, VPS41, OR4C11, ATL3, ZWINT, SRGAP3, COPZ1, OR1D4, FCN2, OR13C4, H4C6, CYP27C1, NUDT5, RIOK2, ALOX15B, FTSJ3, CASP4, OCM2, DYNAP, SH2D2A, PSMA6, MRPL16, CELF2, SPATA1, KRTAP5-11, RTP4, ULBP3, ZDHHC17, ZNF33A, FAM133B, ZNF257, ASB10, METTL21C, KRTAP24-1, SYCE2, RHPN2, LGR6, PRMT1, CRY2, SOHLH1, CHRND, CREM, F12, PRSS12, CSF3, KRTAP20-3, OTOA, NBPF14, KRTAP10-8, SP8, MOB3C, TMEM101, ATXN1, TSLIG1, FCHO2, KRTAP5-4, NEU2, S100A7, ZNF534, SYCP3, CYBRD1, OR10G7, OR2A25, UGT1A4, UPP2, CSH2, OR10G9, TP63, ZNF98, LRIT3, NOP10, FES, SAAL1, BIN3, OR2T27, CEACAM21, ARHGAP11A, APTX, MYNN, LDB3, EXOSC9, CTNNA2, RBM19, RGPD1, CTRC, ORC3, CATSPER1, OR11H4, OR14C36, MRPL18, COPS3, OR2AG2, GPR137, GSTM2, NTRK1, RUSC1, TOX2, KRTAP22-1, BRK1, SPINK5, H4C4, ACAT2, DEFB131A, CBY2, THAP3, GRHPR, TRAPPC8, NPIPB6, ING1, LGALS9C, PCSK1, OR7D2, RO60, OR10H4, SERPINA9, ELP6, CHRNA9, RSU1, NPR2, CXCL17, CCDC59, SPAG5, OPN1LW, CCDC117, SPX, OR52I2, CDH2, SH2D3C, PPIAL4G, IGFL3, MYBPH, UTS2, DHRS4L2, THOC1, RASL11A, LRRC7, KRTAP12-3, TSGA10IP, KRTAP19-1, PID1, OR9Q2, CGRRF1, OR10A7, CCL22, C1orf56, CIRSR, OR4K13, TTLL6, PITPNB, C3orf18, TM7SF2, UQCRHL, TFB1M, OVCA2, CX3CR1, PRB2, DEFB113, CTRB2, FDXACB1, TLR8, RPL17-C18orf32, AMZ2, KDM4C, SYNE2, ODAM, SRP19, CCDC188, RGPD2, NXNL1, EIF2A, RLN2, SRSF6, FASTKD2, PML, RNF145, NOC3L, OR52E8, ERVV-1, NPSR1, RPF1, ATP7B, SYN3, IFITM2, HBD, EFHC1, NCOR1, OR1J4, RLIG1, CLEC1A, OBP2A, H3C4, NPS, PANK1, SLC5A9, CYB5B, MRS2, CEP97, OR13F1, COLEC10, GALNT13, NDUFA12, OR2F2, RGS10, SCGB1C2, PLA2G1B, PMF1-BGLAP, OR5T1, MYMK, CFTR, SFXN4, SLC25A41, CDK16, NPIPB15, NOPCHAP1, FAM187B, IL17RC, OR4K2, PHTF2, HTR2C, OR5H2, TNFAIP8, PTPRA, VILL, LIN28B, ATP6V0D2, OR52E2, DNASE1L3, ZCCHC10, KRTAP10-2, SOX5, ENTPD1, MRTO4, SCGB2A1, CPA4, DIO1, KCNK2, RESP18, DEFB129, GPRC5D, PGM2, ARPP19, KLHL38, YAE1, DRC1, NUBP1, OVGP1, ARID4B, PSG2, KRTAP10-3, FAM25A, PTTG2, LIG3, RRM2, FAM151A, ZNF100, TMC4, OR5T2, TIMD4, SAMD12, IFNA8, IRAK2, SEL1L2, DKC1, RAD51C, H4C7, CHD4, OR4C16, OR10A5, POLR2J3, OR6C3, PEX39, FGFBP2, INTS10, WDR73, ARHGAP39, HOXB1, EDARADD, MRPL27, ALG5, RYBP, H2AC6, PCLAF, ANO1, OR2T3, IFNK, LCE4A, OR1L8, PNLIPRP2, EIF1AX, AGL, RGL3, DEFB1, PCDHA5, COA7, CYTIP, MYBPC1, PARVB, OCM, DHFR, USP2, KRTAP2-1, GPR31, H1-8, ARFIP2, PPIL6, FGL2, CEP350, C5orf47, SRP72, PHGDH, HTR3C, TM4SF20, PIP5K1A, SIGLECL1, NIBAN2, SLC25A31, TAS1R2, PCDHGB2, ARMS2, PECAM1, XCL2, POTEI, KRTAP4-6, KRT71, CAPN8, LDLRAD1, C22orf31, FHIP1B, CDC25B, SNRPG, LOXHD1, HBA1, THG1L, DNAH7, PLK4, BTN3A2, KRTAP10-11, ZNF408, APOOL, RGMA, CCL5, C18orf32, PRMT8, ZACN, PRPF4, H2AC1, UTP14C, KRTAP12-1, PRSS54, SAMD15, DTNB, TMEM207, THEMIS, STON1-GTF2A1L, HNRNPM, MCEE, MITF, GCM2, FBXO3, SDR39U1, PLOD1, TSPY1, FHDC1, WIPI1, DYNLRB1, OR1J1, SRL, DDX5, CCDC107, PHYHIP, EAPP, ACADVL, INTS7, SNRNP25, PLCB4, ARHGAP12, C15orf40, C12orf43, CHD1L, UGT1A3, TMEM179, ANAPC11, ELAVL4, OR9G9, TP53AIP1, LACRT, BMP15, MRPL47, ALPI, STK32C, IKZF3, HCAR2, TCL1B, DLX6, TYROBP, NDUFB10, NLRP9, COQ3, SPATA17, TXN2, PADI3, TSPO2, ZNF564, OOEP, TAS2R43, PARP10, KRTAP2-2, DYNLT1, IGSF10, PRM3, TAAR6, CYP4A11, OR51B6, ADHFE1, FANCF, DCN, NPHS1, TGM5, WFDC8, KRTAP2-3, CHRNB3, C11orf58, LRP6, UBALD1, SSMEM1, OR4X2, EXOSC10, MRGPRG, ADAMTS17, KCNIP4, ERMN, AQP7, GRXCR1, KRTAP21-2, RNF38, KRTAP9-9, PRDM1, OR4K1, P2RX3, OR1N1, NDUFS4, UQCR10, OR5H1, SOAT2, GRIP2, OR4Q3, HILPDA, DKKL1, GCFC2, FAM209B, NDUFB6, TATDN1, SH2D1B, TRIT1, CRIPT, CCNT2, AP1S1, CYLC1, MED22, RIPK4, OR8B2, LSM5, CD1B, BPIFB6, SP7, LYRM2, ALOXE3, TRDMT1, OR1Q1, FBXO7, CTSC, DDX52, C18orf54, MCTP2, PSG4, SRP9, FRMD1, HBZ, DMD, PRRC2B, TMEM82, SLC3A2, MMP1, CASP1, SLC30A7, OR7G3, TUBB2A, SLC5A4, FKBP9, GPR174, KRTAP9-1, TM2D3, HCFC1R1, LIN9, AP1M1, TCF20, PRAME, ANGPTL3, OR2W3, TRAPPC2L, ETNK1, QTRT2, PRPF31, LILRB2, OBP2B, XAGE3, TYW2, EIF3F, FASTKD3, MUC20, OR4D2, EID2, PAK1IP1, HIF3A, KGD4, CSMD2, LRRC37B, TP53I3, RAD21, EGLN3, RPS25, ZNF141, OR9K2, RTP2, DNAH3, OR4C12, RPP30, PRB1, OR51I1, USP17L2, NFATC2, GTF2H3, MMP27, SCGB1A1, TMEM270, WDR93, FXYD2, LCN9, TCIM, RRP15, CYP2A6, PPAT, PPP1R8, C19orf18, RPL41, UCHL1, NEIL3, OR10A2, OR10H5, PBOV1, OR5D18, MT2A, CLPS, CSMD3, HTR2A, SEBOX, FCGR3B, RPS12, RPL18A, KRTAP13-2, PRH2, TARM1, UBXN7, KRTAP10-7, ENDOV, SP1, FBP2, EXOSC1, PRSS3, GNAI2, LILRB1, CYP2C18, DEFB124, KRTAP7-1, HSD17B7, TRUB1, CCT2, OR2C1, ZNF93, OTOR, HBB, OR10J1, DEFB125, C12orf71, HKDC1, KRT222, TAF1B, OR4C3, NAALAD2, SLC6A19, HOXD9, CHRNA10, TNFRSF10D, OR4B1, KANK2, CFAP418, DNAH11, OR5AC2, KLK11, C3orf38, CCL23, INTU, GCC2, DOCK9, KRTAP23-1, SHOX2, COLQ, FBXO17, MT1G, PROK1, SIGLEC15, OR52I1, TTF2, TFF1, KRT77, BAZ2B, KLK1, BBS5, FCRL5, LIME1, TPO, OR2T12, PSG5, OR2T5, WDR81, KPLCE, GLOD4, INSL3, STPG3, SMYD5, SLC22A17, RPS24, H1-6, SNRPD1, RBM41, DOK3, COL4A6, USE1, OR1N2, OR8U3, SLC25A48, RIMBP2, AIG1, EDEM2, DOLPP1, DCAF4L1, LILRA3, SLC10A5, AQP10, PGAP1, IL1RN, OR1A2, NVL, RORA, TMEM38B, OR4L1, TUFT1, NBPF8, PRSS55, SCGB1D4, RAB17, CYP2E1, CES1, OR52E6, EPCAM, ULBP1, DPP10, GALNT8, ADAMTS9, SLC12A4, BPI, RFC2, ADH6, GCNT2, OR4A16, OR8K5, TECTA, XCL1, USP17L11, PIGU, OR4F15, OR2B6, LRIG3, SKOR1, KRT10, CARD18, LPCAT3, MTMR11, IL16, OR2T29, HK1, SELENOW, ZNF675, C5AR1, POM121L12, OR8H2, SAMD4A, TRIM64C, DKK4, KCNK10, OMP, BARHL2, GARIN1B, LIN28A, OR11G2, PLAAT2, FAM25C, MESD, MED23, CLCN1, AFG2B, PREPL, IFNL3, TMED6, LGALS13, TTC14, PTBP3, GUCA2A, IL17B, ODR4, SNX32, OR6V1, SCGB2A2, TMPRSS11A, GAPDHS, GPR158, MBD4, EDN2, ARHGAP35, MAB21L4, H2AC12, MOS, PAAF1, DMAC1, CFAP210, IFI27L2, SLC25A4, MMP9, MKRN2, HES7, OR10AG1, HELT, PRAM1, MYOF, CSN2, ZNF138, C1GALT1C1L, MOGAT1, KRT8, CYP4A22, OR5M3, RPL7, OR2AK2, OR51D1, CITED2, ZNF609, CELA3A, ADAM17, ZNF623, CTSA, GCSAML, PMS2, CMIP, KRTAP19-3, LYPD3, AADACL4, DNA2, KIF15, PGD, FGF5, NLRP5, POLR2J, WDR18, SLC35G6, OR8D2, CKS2, EFCAB7, SSUH2, LILRA6, H2BC15, GFM2, PTPRCAP, OPRM1, SPMIP10, MT1X, SSR1, EXOC6B, PHLDA2, PSG1, UGT1A7, H2AC13, ABL2, ZFTRAF1, STK31, TOMM7, SIGLEC12, KRTAP9-8, TOX4, SLC25A5, GPATCH4, TH, MED21, SYNPO2, SULT2B1, PKD1L3, FDFT1, ACSF2, ZC2HC1B
Column: 12864_2020_7222_MOESM2_ESM.xlsx-BEB-Gene
Caption: Detection in Core-promoters” method, we obtained the core promoter sequences from a total of **2**  S2. Variants in each population

Paper: PMC7706239 (part 2 of 6)
